Paper: PMC2231405
Source: Rummagene, which extracts columns of genes from supplementary tables. Genes are given as human symbols even where the study used another organism, and not in the table's order.

Column: 1471-2105-8-359.nxml--Annotation
Caption: Tables 5, **6**  HisH4: Ranked list of differentially changing loci between 2–8 hours. The list is generated using a 5% FDRC6orf148C6orf150C6orf49DDX43EEF1A1FOXP4FRS3LACE1MGC20741MT01OSTM1SEC63SNX3TFEBKCNQ5SLC2A13KIAA1441PIK4CBPOGZPSMB4PSMD4RFX5SNX27TCFL1
Genes (19): AFG1L ARF5 ARHGAP26 CGAS EIF4ENIF1 FGF1 GART GCC1 GDF9 IRAK1 MTO1 PIP5K1A SFI1 SNX3 SON SYN3 TIMP3 TMEM187 VPS72

Column: 1471-2105-8-359.nxml--Ranked_Annotation
Genes (21): AFG1L CGAS DDX43 EEF1A1 FOXP4 FRS3 KCNQ5 KHDC1 OSTM1 PI4KB POGZ PRICKLE4 PSMB4 PSMD4 RFX5 SEC63 SLC2A13 SNX27 SNX3 TFEB VPS72
